Source: Rummagene, which extracts columns of genes from supplementary tables. Genes are given as human symbols even where the study used another organism, and not in the table's order.

Genes (118): CSF2, BRPF3, AMH, TMPRSS4, PLA1A, TJP1, RCN3, MYOC, GJB7, SLC23A1, MEIS2, ARHGEF3, DNAJB5, FUT3, CYP1A2, C1QTNF5, GRK5, STOX2, GORASP1, HOPX, UTP14C, PHLDA2, PRRT2, GSDMA, IL7R, CACNA1C, KRT17, VWCE, DCHS2, PDLIM2, TMEM119, IGFL2, TEKT4, PDPR, MYH10, ELK1, PDE4DIP, CUL9, SDSL, ADGRB3, HACD2, PRB1, LRG1, RASGRP2, PNN, TRPM4, DPF3, KIAA0825, CASZ1, SLC38A12, FOXO6, SH2B2, CYP4Z1, GSG1, SPEF1, CYTH4, MYF6, IPO9, CSTL1, AOC3, GPAT2, CYSRT1, TUT7, PAFAH2, GAL3ST1, IL22, OAF, CDH2, SBSN, MXRA7, ABCA7, MICA, ZDHHC14, STEAP1B, FAM185A, CTAG1A, NFIB, CNR1, GARIN1B, LARGE1, ABHD8, TMEM121, NES, HSBP1L1, CDIP1, GBP2, TRIM29, SAMD3, IQCE, MT1E, SOCS3, SEMA3G, ADGRG5, CCL17, SNX21, CT45A1, PPP2R5B, OTUD7A, KDM4D, LRP1B, NUTM2B, ALDH2, GPD1, TMEM200A, SPOCK2, C10orf67, COL1A1, GHRH, MMP25, RGS13, DTNB, ZG16B, LAT2, BACE1, LCN15, TAF13, MT1X, SESTD1
Column: CAS-113-1208-s001.xlsx-Table_S1-TABLE_S2_List_of_genes_whose_expression_was_reduced_to_one-third_or_less_after_stable_transduction_with_miR-26a_into_MyLa_compared_with_control
Caption: was reduced by up to one‐third in GFP‐miR‐26a MyLa compared with GFP‐empty MyLa (Table **S2**)  Table S2  Click here for additional data file

Paper: PMC8990290
